Paper: PMC8144374
Gene lists read by software from the paper's tables and supplementary files (Rummagene). Names were converted to human gene symbols, whatever the organism studied; row order is not kept.

Column: 41598_2021_Article_89938.nxml--gene
Caption: between SF3B1 mutant and wild-type tumors. We found 19,950 differentially spliced events of which 7**2**  Validated SF3B1 mutant versus wild-type differentially spliced eventsTMEM14CDPH5ARMC9DLSTENOSF1ZNF76CHTF18
Genes (7): ARMC9, CHTF18, DLST, DPH5, ENOSF1, TMEM14C, ZNF76
